Gene lists read by software from the paper's tables and supplementary files (Rummagene). Names were converted to human gene symbols, whatever the organism studied; row order is not kept.

Genes (10): CCL2, GAPDH, ICAM1, IL10, IL1B, IL2, MUC2, PMM1, PMM2, TFF3
Column: BMRI2017-2576921.nxml--Gene
Caption: In the present study, the expression of several genes (**Table 2**)  Primer sequences and annealing temperatures used to examine gene expressionβ-ActinGAPDHPMIPMM1PMM2IL-1βIL-2IL-10IFN-γTNF-αMCP-1CINC-1ICAM-1MUC2TFF3Occludin

Paper: PMC5733945
